Paper: PMC4821694
Gene lists read by software from the paper's tables and supplementary files (Rummagene). Names were converted to human gene symbols, whatever the organism studied; row order is not kept.

Column: nihms729351.nxml--Position_bp
Caption: in Biograph’s knowledge base. The phenotype-proximity ranks for the 6 genes are shown in **Table 6**  Rank percent proximity scores for the 6 VAT-BMI associated genes to obesity and inflammation derived from Biograph analysisGlobal Rank (%)ADCY8ROBO1KCNK9EFR3AFAR1BBS9
Genes (11): ADAM18 ADCY8 BDKRB2 DNAJC1 EBLN1 EFNB2 EFR3A HSF2 KCNK9 MLLT10 PTPRD

Column: nihms729351.nxml--Gene
Genes (6): ADCY8 BBS9 EFR3A FAR1 KCNK9 ROBO1
